Paper: PMC11762248
Source: Rummagene, which extracts columns of genes from supplementary tables. Genes are given as human symbols even where the study used another organism, and not in the table's order.

Column: main.nxml-Table_1-Accession_NO
Genes (5): ITGB1 LAMA2 TGFB1 TGFBI TNFRSF11B

Column: mmc1.pdf-1-Gene_Symbol
Genes (17): C1R C1S C3 CFH COL1A1 COL1A2 FBN1 FN1 KRT1 KRT10 KRT2 KRT9 LGALS3BP LTBP1 MMP2 TNC VIM

Column: mmc1.pdf-2-Unnamed_1
Genes (21): CD109 COL3A1 DKK3 EMILIN1 FNDC1 HEXB KRT14 KRT5 KRT6A KRT6B LAMC1 MAN2B2 NAGLU NUCB1 PAPPA PLEC POSTN PSAP TGFBI THBS1 TPM4

Column: mmc1.pdf-3-Unnamed_1
Genes (21): ACTG1 ACTN1 CALU COL5A1 COL6A1 COL6A3 CSF1 CTSD ECM1 GPC1 HEXA KRT16 LAP3 MME MXRA5 NRP1 NT5E PCOLCE PTX3 QSOX1 SERPING1

Column: mmc1.pdf-4-Unnamed_1
Genes (21): ABI3BP ACTN4 ANPEP ANXA2 ANXA5 ATRN COL5A2 CPQ CTSB DCN GRN HSPA8 KRT13 LRP1 LTBP2 MANBA MYH9 SERPINE2 SERPINF1 SGSH VCAM1

Column: mmc1.pdf-5-Unnamed_1
Genes (21): ALCAM ANXA6 CFB CLSTN1 EDIL3 FTH1 GNS KRT4 LAMA4 LAMB1 LUM NID2 NRCAM PTK7 RRBP1 SDCBP SDF4 SERPINE1 SPARC THBS2 TPM3

Column: mmc1.pdf-6-Unnamed_1
Genes (22): ANGPT1 ARSA CD248 COL6A2 CPXM2 DPP4 DSG1 FAP FLNA FSTL1 GPI GUSB MASP1 MFGE8 NID1 PKM SPOCK1 SPTAN1 STOM TIMP1 VASN VCAN

Column: mmc1.pdf-7-Unnamed_1
Genes (20): ACTA1 CD82 CLU CTSA DPP7 DSP GAPDH GGH GPC6 LAMB2 LDLR MAN2B1 MMP3 RAB7A RCN1 SEMA5A TIMP2 TPM1 TPP1 YWHAZ

Column: mmc1.pdf-8-SRGN
Genes (19): AKAP12 ALB EEA1 ENO1 FUCA2 GALNT5 GLUD1 GOLM1 GPNMB HAPLN1 IDS IGFBP7 LTBP4 MRC2 PSMA2 PSMA6 PSMB1 SOD2 TXNRD1

Column: mmc1.pdf-9-Unnamed_1
Genes (20): ACE CD63 CD81 COL4A2 CTHRC1 FBLN1 FUCA1 IL6ST IQGAP1 ITGB1 LAMP1 LDHA MAN2A1 MAP4 NRP2 PDCD6IP PSMA7 PTPRG STC2 TKT

Column: mmc1.pdf-10-Unnamed_1
Genes (21): APEH APP CALR COL12A1 COL14A1 ERAP1 FBN2 HLA-B ITGA2 KRT78 LMNA MMP1 MSN NES P4HB PRKCSH S100A9 SCARB2 STC1 THY1 YWHAE

Column: mmc1.pdf-11-FBLN5
Genes (19): ACTBL2 BTD C1RL CD44 FTL GALNS GLB1 HLA-A HSPA5 JUP LAMA2 MAN1A1 NPC1 PIP PSMA3 PSMB3 SMPDL3A TNFRSF11B UBA52

Column: mmc1.pdf-12-Unnamed_1
Genes (20): ALDOA ANXA1 ASAH1 BLMH C4A CLEC11A CTSC EXTL2 GDI2 HLA-C LGALS1 NUCB2 PLBD2 PLOD1 PLXNB2 PRDX1 PRDX4 PSMA4 PSMA5 SRPX2

Column: mmc1.pdf-13-Unnamed_1
Genes (20): BMP1 CXCL1 DCD EFEMP2 GSN GSTP1 HRNR INHBA KCTD12 LAMP2 PRCP S100A6 S100A8 SDC4 SERPINI1 SRPX SVEP1 TNFAIP6 TTYH3 TUBB2A

Column: mmc1.pdf-14-Unnamed_1
Genes (18): A2M AEBP1 AXL CRIM1 ENPP2 GNPTG HTRA1 HYOU1 NEO1 PEPD PLOD2 PSMB2 PSMB6 SIAE SSC5D TAGLN2 TSPAN3 TUBA1A

Column: mmc1.pdf-15-Unnamed_1
Genes (12): AHSG C1QTNF1 CPA4 FKBP10 GOT1 IGF2R KTN1 NPC2 PROS1 SIL1 TLN1 TOM1
